Source: Rummagene, which extracts columns of genes from supplementary tables. Genes are given as human symbols even where the study used another organism, and not in the table's order.

Genes (35): AMPD3 ARL13B BOD1L1 CELSR1 DECR2 DENND11 DST EEPD1 ILF3 INTS7 IPO11 JAK2 KRAS LMF1 MAOA MAP3K13 MGA NFIB NOMO2 PARP6 PIGK PIK3R1 PLEKHA6 R3HDM1 RBM28 RNF123 TGIF1 TMEM67 TP53 UCHL5 UGT8 VPS13C VPS39 ZC3H13 ZFHX3
Column: 12967_2024_6023_MOESM3_ESM.xlsx-Sheet1-GENE

Paper: PMC11697469
